Paper: PMC9784270
Source: Rummagene, which extracts columns of genes from supplementary tables. Genes are given as human symbols even where the study used another organism, and not in the table's order.

Column: 12929_2022_888_MOESM1_ESM.docx-3-Gene
Caption: Human epithelial ovarian carcinoma cell lines A2780 and A**1**  Additional file 1: Fig. S1. The expression of POSTN is elevated in the late stage ovarian cancer patients, and POSTN regulates migratory, invasive, colony forming and cell adhering abilities of ovarian cancer cells. Fig. S2. POSTN promotes NF-κB and its related signaling molecules, is colocalized with integrin β3 and integrin β5 and regulates ovarian cancer cell migration and invasion. Fig. S3. POSTN-silencing reduces ovarian cancer malignancy in vivo. Fig. S4. Direct effect of POSTN on THP-1 migration and differentiation. Fig. S5. POSTN expression is associated with increasing abundance of CAF. Table S1. Reagents used in this study. Table S2. siRNA and shRNA clones used in this study. Table S3. Antibodies used in this study. Table S4. qPCR primers used in this study. Table S5. Summary of TissueScan cohort (#HORT102, OriGene). Table S6. Summary of ovarian cancer patients from CMUH (IRB#: CMUH 107-REC1-095)
Genes (13): CSF1, CCL11, IL10, MMP9, CCL18, CCL2, CCL17, POSTN, MMP2, CCL22, CCL5, IL3, FAP
